Paper: PMC10762485
Gene lists read by software from the paper's tables and supplementary files (Rummagene). Names were converted to human gene symbols, whatever the organism studied; row order is not kept.

Column: kjpp-28-1-93.nxml--Gene
Caption: levels of the genes of interest were normalized to those of housekeeping gene GAPDH. **Table 1**  Sequences of primers used for quantitative PCR analysisGAPDHOrai1Orai2Orai3STIM1STIM2GFAPTLR4
Genes (5): GAPDH, GFAP, STIM1, STIM2, TLR4
